Paper: PMC8275670
Gene lists read by software from the paper's tables and supplementary files (Rummagene). Names were converted to human gene symbols, whatever the organism studied; row order is not kept.

Column: 41380_2020_994_MOESM5_ESM.xlsx-Preranked_gene_list-Symbol
Caption: did not differ from WTs in locomotor behavior in an open field arena (Fig. **S3e**)  Table S3
Genes (1392): CTNNB1 EFNA1 CCDC87 HECW2 CTBS AARS1 PIK3R4 UCP2 SIPA1L3 TTC27 GHITM KATNAL1 CCT8 ADAM11 HK1 FKBP14 SLC30A5 DHX15 NAP1L2 LONRF2 CLCN7 HSF2 ACLY NUMB EXTL2 NBAS SCAND1 SERINC5 BAHD1 FBXO8 CYFIP1 MANEA ZWINT UBE2L3 FAIM TBC1D13 GOLT1B WDR91 LAMTOR1 CAPZB DCTN1 BCAS3 ERAL1 PARD3B RNF5 ATP1B1 AMMECR1L IPO13 PCSK1N NPDC1 CCNC AP1B1 RGS7BP NUP133 ZFP62 CD81 ANXA7 BASP1 AMPH PIK3R3 SYP IFT81 ANO2 TAF9B CLCN4 HLTF SUZ12 KCNJ9 ATP6V0C AK5 SWI5 TRPC4 IFIH1 EXOC2 TMEM50A TSPAN13 MAP3K7 EGFR CHST10 ZSCAN22 FASN KLHL9 CEP170 ACSS2 GDF10 ACOX1 BACH1 GSPT2 NELL1 KCNQ2 NRP2 E2F1 TSPYL4 FUS CD47 GPRASP3 CRELD1 CUL5 NCDN PSME3 STAT1 MLEC PTPRN GTF2I CDC123 SLITRK5 CRIP2 RETREG2 GABRG3 MYO10 ATP5MC1 BUD13 DAD1 SLC6A7 LSM14B ASCC3 SSR3 NSD3 RDH11 CHPF ARRDC1 SLCO4C1 PIK3C3 SUMO2 RAD9A NDUFS1 DMAC1 NEDD9 GOT2 AKAP8 SLC25A42 LMBRD2 PFKM TMX2 SYT1 AFDN MBOAT7 MSMO1 JAZF1 RPL10A TENM4 SLC9A6 TNXB AQR EIF4G1 UBE2J2 ARHGAP31 TFDP1 POLK TRHDE MID2 TSPAN3 NIPA1 CACNA1C LMBRD1 TMEM158 KIF1A NPC1 PEX5 NUP153 CLCN3 HACD3 GTF2H2 TAMALIN ARHGDIA LRRC61 IQCE RANBP9 DNM1 ITM2B WDR1 VTA1 CHD6 CAND1 ZDHHC17 PHIP PGAP4 PABIR1 PAWR GET3 RTN4RL1 DTX3 KIF1B LGI2 HDLBP FAM219A DPYSL2 SERINC1 CKB CSDE1 CTSD ADAM9 SVOP AMACR PCDH8 RTN3 CD320 UBE2W TRIB2 INTS1 KIT GPR108 PDE11A PYM1 THTPA DYNC1I2 ADPGK TOP2A SLC25A20 SPTSSA M6PR NUMA1 ANXA6 ATP7A EIF1 UBA1 DUSP6 PFKP DDX1 PRKCA IL1RAPL2 AACS GCNT1 ZDBF2 DLGAP1 PPP1R3E TMEM179 ANO4 COL12A1 LCK ANAPC1 ATG7 TNFRSF19 MEF2D COPB2 HSBP1 DPP6 GNG3 TMSB10 DGKQ ARFGAP1 ARPC2 SLC39A11 TRAPPC8 ABCG1 RAD51D CBX1 H1-4 CHTF8 GRM5 HIF1AN PALM B3GALT5 ALCAM ABLIM3 MBLAC2 SMCHD1 THRAP3 LINGO1 PARS2 RNF103 LPCAT4 HMGCR CLCN2 FZD1 GPR161 TBL1X ATIC HSF1 ABCA1 RNF144A UBE2V1 SIRPA ARF1 FBXW11 NIPBL SSR1 TCAF1 TRIM28 ANKRD49 HS3ST4 UTP20 PREP DESI1 SLC24A3 NBR1 STARD9 PRICKLE1 BUB3 BLNK UCHL3 CRISPLD2 PIP4K2A DHX36 ATP6V1A CPLX2 ISOC1 SMG9 H3-3B USP9X SH3BP4 ZCCHC18 IQSEC2 NUP98 CNPY2 ADAMTS3 MAPKAP1 UNC13A FSD1L SERPING1 FAM13A COX8A SDF2 DUS4L ETV5 MROH1 SLC36A1 PIGG LIMD2 TTLL5 LONRF3 UBA6 SLC35F2 HSPA9 TAX1BP1 FAM78B HEATR1 APBA2 DDB1 ANKHD1 MLLT11 SPTB MEIOC CASP3 TRIM23 SLC24A2 CACNA1B NUDCD1 NABP2 PJA1 XBP1 LYRM7 PODXL WDR33 GFM1 LEPROTL1 ATP9A SORCS3 SHANK1 HECTD1 RAPGEFL1 G3BP2 METAP1D PAQR7 MAP4K4 PPDPF UBE3A SV2B ZDHHC6 FADS1 LARGE1 PRNP PCDHGA12 PSAT1 USP48 RAC1 ZFP37 ZC4H2 FSTL1 KCNQ5 MLH3 GRM1 SDHA TBC1D7 MYNN YARS1 TRIP11 EFNB2 DNMT1 MSH6 ITM2C UBR1 RBM5 TMEM255A GPHN RAP1A DUSP23 CANX MARCKSL1 SYN1 TBC1D16 BZW1 GPM6A BCAP29 RTN1 HSP90AA1 FSCN1 TRAPPC11 STXBP6 TMBIM4 RPL29 DKK3 SPCS3 CREG2 RPS15 AMFR HNRNPR KIF3C PDZD2 TPP2 VAMP2 TMEM127 INSR PNMA8B HSD17B4 MED21 JUP DAZAP2 CSNK1A1 EIF4G3 SRSF1 GOLGB1 EDRF1 EPHB6 EPRS1 ADRB1 NUCLEOLIN CALU TMTC3 ZMYND11 JAK1 MRPL32 TMEM68 ATP2C1 PDE6D DEGS1 SHPRH SCOC CAT PHF13 SKIC3 SAMD10 LIMCH1 IK GDE1 CALB1 ANKRD26 CC2D2A PGRMC1 TMX4 MTERF3 ALDH7A1 PCDH19 APP ARPC5 SORT1 SEC23B TRAPPC3 CACNA1A GABARAP OBI1 SMOC1 PUM1 SV2A CIMAP1B ROGDI SCHIP1 LSM2 DYNC1I1 PJA2 SHARPIN EGFL7 SH3BGR SQLE GGPS1 FHIP1A COPB1 ADCY2 VWA5A NUBP2 MOB1B LARP1 MEGF9 GLG1 NETO2 MYO6 MTHFD1 NEIL1 YWHAE PCSK2 EIF3A MAPK3 PLXNC1 ITGB1BP1 SHISA2 SLC39A10 CSTF3 HSPA1B CAPN1 CALM2 SEC61A2 TMOD3 TUSC3 SLC25A14 SDR39U1 FRRS1L TMEM259 SLC7A1 GNPNAT1 GRM7 ITGB1 GABBR2 SSTR2 SLC33A1 SLCO2A1 CTU1 DYNLRB1 TRDMT1 INTS3 COA6 CBX3 GCN1 PLXNA1 SLC12A7 AGPAT4 TRMT2B KCNA1 TIAM2 SLC38A9 DHCR24 CHEK2 CAPN2 ZNHIT3 MEIS3 EIF2B1 CD200 CEND1 IMP4 GPC1 PCDHB4 SYT3 KLHDC3 GPRASP1 SIL1 PRDX3 SRSF2 ATXN7L1 DMWD TMED4 PSPC1 DCUN1D4 ABCA2 ZC2HC1A YIPF3 UBE2M PCLO FYN TMEM234 TIA1 MCM6 RRM2B ABAT SIRT2 ARL5B DHX32 AP3B2 CALN1 TMEM132B FDXR AKNAD1 AHI1 ANKRD12 FBRS ADAMTS9 UHRF2 XPA PAK6 ULK1 RPS6KB1 GAD1 ZBBX SCN1A OST4 CACHD1 PIM2 LMO4 SLC5A3 SAFB GRID1 RAB40B CAPNS1 DUSP14 PITPNB SH3KBP1 CDH10 MARK2 MAP2K7 CNOT3 NNMT INO80B UPF3B SNX19 CORO7 TM2D1 FYTTD1 SLC44A2 TMEM65 NHLH1 OXCT1 NPY2R RTN4 HARS1 LMO2 GRIA1 ROBO1 NFIX NELL2 TCP11L2 PLEKHJ1 SKAP2 COPA PCDHGA5 SLC7A8 FZD4 AGL NAA50 FANK1 MED23 LIPA POMGNT2 PDLIM5 TCTN1 CDH11 BLM CLPTM1 HERC1 CUBN ERICH3 SHISA5 RTCB HCN1 KIFAP3 GLIS3 HNRNPM MEGF8 NAB1 OSTM1 CCNO UBL7 SSR2 BHLHE22 MDGA1 MYO1C CUL7 MAGEE1 POLR1F RAE1 USP15 ATP6V0D1 EIF5A MOSPD1 DMD PCDHB7 OXNAD1 ELP1 TRMT112 RIC1 SKP2 GIGYF2 HNRNPA2B1 TCEANC WIPF2 CHD7 ELOVL4 COPS5 NR1H2 TMEM178B H2BC3 HIGD2A FAM3C SCD5 H4C4 TRIM32 KANTR HSPA8 OGDHL CTSB ABCA5 MTOR SLC6A17 ATP5F1D SMAD7 EXOC1 NPY1R HNRNPC UBE2D3 CTXN1 PPIL4 UBR4 OGA WIPI2 TGFB3 ENO2 RGS17 CCS TAF1 DHX9 GAL DPY19L3 SNRPD3 AMIGO2 ZWILCH GORASP2 GLRB GTF2F2 TRAK2 EEF2 VEGFC HAUS2 UBQLN2 INSM1 SNRPA AP2B1 TTBK1 EVC2 ATP6AP2 TXLNG UQCRB ARHGAP23 SMARCD1 BIRC6 TUBB4B SLC38A12 REEP5 BAZ2B NEUROD1 ARL6IP5 LIG4 DNAJC10 NRIP2 STX11 CDKN1A SHANK3 MRPL45 CCDC30 PSMB2 RPP40 HMGA1 TMEM69 ACSL4 MGA HIKESHI LRRC20 SERPINI1 ADCY8 DGKE GPBP1L1 APOO SHQ1 CLCN6 CUTA CCNT2 CELF3 PRELID3A GLS IL6ST KDM5A DDX17 MAN1A2 TMEM38A BTAF1 HSPA4 SLC25A19 EIF3F ZSWIM3 KCNF1 H4C14 KDELR2 PPP1R12A PDE1B ZC3H4 RYR2 PFN1 ATN1 DHX33 SNAPIN IVD IARS1 SLC9A2 ALG1 ZFP91 ENC1 HNRNPH2 SQSTM1 DISP2 MESD ERF DMXL2 VCP TBC1D19 MRPL30 GOLM1 USP5 YTHDC2 TAPT1 LEPROT AFF2 TTLL1 TFPI PPP2R1A ARPC4 VGLL3 DDOST MPDZ PSMA4 COX18 KCNJ14 BAIAP3 TXNDC9 MTHFD1L EIF4B SLU7 CLSTN1 IPO5 CCDC136 SYT12 MCFD2 SMC2 GTF3C2 EID1 CNTNAP2 ATRX RPL15 HDAC11 CSMD3 MSH2 CEP162 RAB3GAP2 OPTN IL1RAPL1 HSD17B10 RCN2 SFXN1 HTR5A NEUROD2 ATP2B1 SDC3 ATP13A3 MTREX GAREM1 ATP6V0A1 CDKN1B PMEPA1 CHD4 NKX3-1 PGD TANC2 SNX14 AP3B1 BLMH ATL1 PDS5B SEMA6C IL17RA CHD8 DUSP11 TBC1D14 CHST8 PLEKHA6 IMPDH1 PYGB SLC25A3 RINT1 GSG1L C2CD3 PIAS4 DERL1 SGPP2 USP14 FRMD7 SREK1IP1 CDC50A DIS3L2 PTPRE TTC9 NDUFAF3 ATG9A SPTBN2 TM9SF3 SGPP1 SMARCAD1 SCAMP1 SLC30A4 DGCR2 KAT6A TLN2 RANGAP1 TRPC1 EMC7 DAPK1 UBR2 IDH1 ATP2A2 WDHD1 MAGED1 NUMBL MRPL17 CDH9 PTPRA ITPR2 ASB8 FRYL LSM12 ADAMTS8 THRB PGAP1 HNRNPH1 CPE NR4A3 TJP2 NDFIP2 SLC30A1 NDUFC1 MRPL34 TBR1 CNPY4 ADAMTS2 DDX24 SYN3 AIDA UNC5C RAB8A ISCA2 CCKBR KCNH2 PPIF TRAPPC1 NEU1 SCAPER IFT172 CORO2B NECTIN3 GALNT17 OXTR IYD LSM10 SKIL NME7 CKAP5 HERPUD1 ARL8A NEK3 USP16 TCERG1L CHGA EDEM1 ADAR SYNGR1 INO80E ZNF260 ATP2B3 BBS7 TBCEL PAF1 ILF3 PIP4K2B GFRA1 COTL1 CARTPT KCTD13 CACNA2D3 PFAS LPIN2 ADAM19 HDAC1 SLC38A2 ACSL6 SCN7A LRRC8A UNC13B SLC43A2 ANP32E CDHR1 EIF2S2 POLR3F GMPS GLO1 EDNRA WDR7 SRPRA PABPN1 TAF15 STK24 KCNV1 YLPM1 HSPA4L CACNB1 DDX42 UBE2E1 RAB5B POLR2A CYGB PPP2R5D SNRNP200 RNF4 KSR1 HAPLN4 TMEM245 FAM163B SLC41A2 SUSD1 ADAMTS17 CDS2 SLITRK4 GRK2 KATNAL2 FRZB UBR5 OAT UGCG RIC3 TUNAR ARHGEF26 GTF2A2 MYCBP2 DPY19L1 PRSS23 EVA1C COPS7B DGKB ATP6V1H TAF9 EPB41L4A H2AX NUP54 NRCAM SPATA2L LPL KIDINS220 VASP PSMA2 CCPG1 USP11 CPD BANF1 ADCYAP1 LRP12 KDM6A RDX DHX29 PGBD5 TUB MPV17 MAPK8IP3 AKAP8L PTPRN2 CAMSAP1 RBM6 IL12A ECM2 SLC25A16 SYT11 CLPTM1L KLHL7 RPN1 CLSTN3 HSPA2 CTDSPL2 PGK1 HSPH1 MYDGF PRLR HNRNPU GNG7 RTN4R RAB1B SEC22B NAPG IL33 H1-3 GSPT1 TOP1 RAPGEF2 BACE2 DDX3X MOB3C INPP5J ZRANB1 ACAP3 UQCRC1 FAF1 RRM1 SEL1L BCAP31 G3BP1 KIF3A TSPAN11 GSTM4 RRAGD FRMD4B DYNC2H1 SPRYD3 SCG5 CFL1 ADGRB3 GPM6B SPOCK1 ATP6AP1 SH3BGRL3 ENPP5 BUD23 CPOX ACSL3 MYL12B POLR2F PRRC2C PRPF6 SIPA1L2 TMCO6 PTPRS SNAPC2 ALDOA MAML2 DDX5 PTCH1 ZC3H13 FREM3 ATP7B TMEM144 TNRC6B TMEM18 ZFYVE27 PDIA6 RET USP24 PLEKHA2 IFT20 HSP90B1 E2F3 BSN USP51 ASPH SERINC2 TMEM248 GPR137C NSF PODXL2 HMGCS1 PLXND1 TPST1 BPHL LARP4 DCAF7 B3GLCT PKM SH3BP5 GATC SPIN1 FGF13 EPDR1 KLF9 SELENOM OTULINL SCAF1 MCM4 PREPL ATP1A3 FBXW5 LIN7A H2BC15 ITFG1 ARRDC3 HSP90AB1 P2RY6 UTP18 CHRM3 PRX PEX11A PLEKHA8 LIFR PKD2 EPHX2 UBE2E2 PCDH10 NPTN STAU1 CPEB2 ERGIC3 DCAKD RBM14 EPHA4 ANKRD34A TMED2 NOS1 SYT4 OGT DOCK4 PCDHGC4 RBBP9 CRTC2 UBE2D1 APEH FRY GOT1 SMC3 RNF121 CCDC47 TMEFF2 CNTN3 LTN1 PCDH20 RHOU SULF2 HEXA SLC35F5 SPPL2B ABCA3 CADM3 PMPCB COMMD5 RGS19 PSMD1 CRTAC1 MACO1 PCK2 BCOR CACNA2D1 SLC8A1 DENND5B NRBF2 IRAK1BP1 EFHD2 ALDH1L2 CDK5R2 TRIO UACA PRP4K ACACA CLDN12 MATR3 VPS18 ADGRF5 SSBP3 ARMC9 RPL18 ATP5F1A ATXN7L3B CDC23 PRRC2B ESF1 GAS2 SLCO3A1 BAK1 TARDBP ESYT2 PCDHGA7 SLIT2 RPL10 DLG3 ALKBH3 ADGRG1 IGSF8 PPP1R9B TTC28 EFTUD2 SHMT1 LAS1L HLF ATP6V0B RPN2 SPSB1 CTDP1 DZANK1 LARS1 SHANK2 VMP1 RANBP2 CSTF2T BRINP2 PHAX SMAP2 UBE2I USP36 WDR47 HDAC8 PIP5K1B SCLY GDI2 CNRIP1 FCHSD1 ACBD4 CCDC18 SLC9A4 SPRED3 TIGD5 FLRT2 NCKIPSD LRRC57 TMEM106B SND1 RBM3 DMAC2L IGIP PLS3 EEIG1 LINS1 NT5DC2 BSG FNDC3B ZKSCAN2 PDE4A AHSA1 KNDC1 XYLT1 SLC25A30 BRD3 PTMS SLC35A1 AMOT WDR25 H3-3A STRN4 WDR83OS GIGYF1 NR4A2 CFAP43 CNR1 PFKL GPRASP2 TPGS1 PRKAR1A PDCD6IP HIVEP3 TOR1AIP1 PBRM1 FREM1 VPS52 NTRK2 MMP16 ADAM23 SERTAD2 SLC35A3 LRPPRC PTDSS1 NPEPPS GRK5 SLC22A17 SUV39H1 CNOT1 RCOR2 DNMBP SMC1A MTMR3 RCN1 MTR GRINA NEDD4 CCDC59 CDHR3 COL20A1 LAPTM4B RNASEH2B ORMDL3 LDAF1 ALAS1 UPF1 TRIM21 HSPA12A LGALS8 CLTC FAAH TMX1 LAPTM4A CSDC2 CWC27 SMN1 HNRNPK RRP12 EPC1 FSTL5 CAPRIN1 DDHD2 ZCCHC12 SEMA6D CDK5RAP2 RYBP NPTX1 SEMA6A GPAA1 PCM1 RBMXL1 NFX1
